Paper: PMC1821001
Gene lists read by software from the paper's tables and supplementary files (Rummagene). Names were converted to human gene symbols, whatever the organism studied; row order is not kept.

Column: 1751-0147-45-27.nxml--Farm
Caption: A total of **1**  Prevalence of calves with diarrhoea and no. of samples from each farmF1F2F3F4F5F6F7F88
Genes (6): ATP5PF F7 F3 F5 F8 F2
